Paper: PMC12144589
Gene lists read by software from the paper's tables and supplementary files (Rummagene). Names were converted to human gene symbols, whatever the organism studied; row order is not kept.

Column: FSN3-13-e70392.nxml-TABLE_3-Targets
Genes (5): AKT1, EGFR, ESR1, SRC, TNF
